Gene lists read by software from the paper's tables and supplementary files (Rummagene). Names were converted to human gene symbols, whatever the organism studied; row order is not kept.

Genes (2101): ECHDC1, DPYSL3, KHSRP, LYPLA2, RAP1B, DR1, AK2, ADK, RFC4, YIF1A, RAN, POFUT1, ARL1, RRAGC, PPIF, CALD1, MRPL46, BLMH, IARS1, CAPRIN1, RPL35A, NFU1, SNRPB, RPS25, RPL26L1, YWHAB, YARS1, COX4I1, DDT, H4C1, MKI67, EHD2, SPTBN2, EPPK1, LSM8, SND1, MIEN1, GDI1, REXO2, KPNA2, IDH3G, MTHFD1L, HK1, MRPL3, PSMD12, CACNG6, MRPL16, DPP3, CYB5R3, NME1, GNAI2, MRPL27, PPP2R5D, SRSF9, ACOT13, M6PR, RRM1, MUCL1, LONP1, MRPL38, PDCD6, USP7, SEC11A, PGM5, NIT1, FLNB, ELAVL1, ILK, B3GAT3, MRPS18B, CD55, PAPSS1, SEC61A1, SLC3A2, ATP5F1D, PSMC4, CPS1, LDHB, RPS3A, SDF4, ETFA, GCSH, DDRGK1, DNM1L, PMPCB, GNL3, SOD1, HMGB1, PPIL1, IPO7, IGF2BP1, ATG3, PRMT1, CISD1, INPP5F, HDGFL2, COPB1, HSPA5, PCBP2, HSPA4, SCGB1D1, TIMM23, PEF1, SERPINA12, SLIRP, HDHD5, FASN, CPNE9, HNRNPU, RAD23A, NDRG3, EIF2B1, RTRAF, KRT4, MRPL23, IGFBP7, TOR1A, RXRB, PGRMC1, MCM2, HMGB2, DBR1, CAPG, LSM5, CFL1, HRNR, MAN1B1, FLG, OXA1L, RUVBL2, LSM6, PGAM1, AP2B1, RPS5, CA2, GABARAP, C11orf98, UBE2R2, PSMD11, PRPF31, SLC7A5, EEF1D, PTPA, MGST1, LCN1, COX7A2, EXOSC3, ARF5, MRPS25, DAD1, MDH2, ALKBH5, PTGES2, S100A7, BCKDHA, PCYOX1, MESD, VPS35, ORMDL2, QKI, STATH, GSTP1, TMCO1, EHD4, RPL15, NDUFA8, TGFBI, PLEC, SNRPE, CRYAB, DPP7, ACADM, PPAT, TYMS, ARHGDIA, AKR7A2, NDUFB5, MRPL9, PSMA3, PARVA, YWHAH, PDIA3, SRP54, PIGS, HNRNPC, CHRAC1, MCM5, LAMB1, PLOD3, RAB1A, FAM114A1, PITPNA, SAP18, RBM17, TBCB, TOM1, DHX15, FN3K, ARPC2, CAPNS1, COX7A2L, VASP, RBBP4, HLA-C, RPL3, TTLL12, PSMD5, FLNA, CAT, BPNT2, PPIC, KLK7, HMOX2, GPS1, TXNDC9, RPL18A, DYNLL2, PEA15, MRPL40, KRT31, TCP1, LSM2, TMX2, PAFAH1B3, SRP68, RPL6, SLC25A20, AP1M1, ANXA4, GSDME, EIPR1, PTPMT1, ATAD3A, ZMPSTE24, FAF1, RALA, DAG1, ZYX, GNAS, PXMP2, ATL3, GBP1, ERO1A, TXNDC17, LACRT, HPCAL1, EXOSC9, DCK, TPP1, RHOA, NPEPPS, H1-3, COPG1, CSDE1, NDUFB6, VAMP7, GLRX, NARS1, RPL23, CFL2, DARS1, ECM1, BZW2, POP7, RBM14, NONO, FXN, COXFA4, SRP14, PDLIM1, PABPN1, ACP1, LRRC47, TMEM167A, PNPO, LSM7, UFM1, ME2, CST6, GPX8, LAMTOR3, GSTM3, PRRC1, SPTBN1, TRIP10, EBP, EIF2S1, DAP3, GMFB, PSMC1, LARS1, PMPCA, COX5B, KRT78, UBA2, SUPT16H, MAGOHB, SMC2, COPS2, CDC5L, EIF4A1, MAT2B, SUMO3, DSC1, TBC1D13, PPP1CB, MDH1, PSMC2, DRG1, IDE, FAM177A1, H1-2, TBCA, VAPB, RAB6A, SERPINB6, RPL17, TMED10, CMBL, TIMM44, UBE2G1, ASF1A, G3BP2, MAN2B1, DDX21, SUGT1, NENF, RBBP7, MATR3, TUBA4A, CCS, PHB1, AZGP1, LRRC57, MAPRE1, CAB39, ALDH3A1, SDCBP, CTBP2, GMPPA, STOM, CNIH4, ZNF326, FSCN1, LTA4H, SH3GLB1, PLCH1, ACBD3, PSMB3, NIT2, KRT6B, MRPL13, CISD2, CAP1, NAPRT, H3C1, MPC2, XRN2, MNAT1, MAPK14, KPNB1, ARPC4, RCN1, BCAS2, PRKCSH, DUT, CCT2, RAP1A, NIBAN2, IGF2BP3, STRAP, GAA, TKFC, HCCS, MRPL2, XRCC5, P4HA2, G6PD, QARS1, ELOC, PDLIM7, RPL7A, TSLIG3B, ASAH1, LTF, COPZ1, TRA2B, RPLP2, TSFM, ACO2, PSMD2, LMAN2, FAU, ERLIN1, MYH9, TIGAR, DNAJC7, EIF3M, KRT12, HTRA2, KRT8, EPB41L1, SYPL1, TUBA1C, FOXK1, ATP6V1C1, RPS9, UCK2, GTF2A2, DDX18, NCSTN, SPTLC1, CD2BP2, ANXA5, PIH1D1, CAVIN3, POLR2H, CSNK1A1, NUP35, PAF1, PIGR, RAD23B, CSTB, MRPS15, FN3KRP, ARMC6, TMX1, FBL, SCAMP3, ACTN1, NCCRP1, EXOSC8, MRPL12, SRSF7, DSC3, DYNLRB2, CASP8, GSTO1, UBE2L3, IARS2, VCL, SCGB2A2, PLOD1, GSS, MRPS26, ACSL3, PITPNB, EIF3G, DRG2, UBB, ASPH, HINT2, AFP, PIN1, TRAPPC3, TST, ATPAF2, MYORG, CRK, GNAI3, ERP44, BOLA2, SDF2L1, TALDO1, FABP3, UBA1, TMED2, IMMT, EIF4G1, U2AF2, HCFC1, ECI1, SKP1, EIF4A2, GMPS, BTF3L4, DNAJC21, AKR1A1, SMARCB1, KRT1, PRAF2, SUMO1, APRT, SCCPDH, RAB27A, NCBP2, PHGDH, HLA-A, SF3A3, LANCL1, RPL12, CORO1B, DNAJB12, LXN, LUC7L3, HIKESHI, GAPDH, CUTA, ACTB, MTA2, CRIP1, PPA2, VAMP3, OXSR1, SSR1, PSMA1, ERG28, BIN1, SRPRA, DBNL, DCTN3, HNRNPDL, GALE, DDX46, C1QBP, RPL13, NXN, NIF3L1, HSDL2, POLR2E, SSR4, TMEM126A, PRDX5, CKB, RRBP1, NHERF1, CD58, RHOG, DSTN, PET100, BPIFA1, MAGED2, PSIP1, SCARB1, GALNT7, PYGB, RPL31, BST2, HMGN2, NPM1, NSF, GNS, MFF, HSP90AB1, NNT, CCDC47, ALDH3B1, RPP30, SF3B3, MRPL57, SERPINF2, UGGT1, VMA21, TWF2, BCL2L1, NUP155, RPS27, NPTN, RPSA, PCBP1, RBPMS, IMPA1, TXNDC12, RPL18, NDUFA5, TTC33, RNPEP, RBM8A, TIMM13, BUD23, IKBIP, MIX23, EIF2A, TIPRL, HNRNPUL2, ROR1, FAHD1, PLA2G4A, SFXN3, ECHS1, DDX39B, CCT3, PRDX3, YBX3, PRH1, PDHB, TFRC, SERPINH1, CALR, HTATIP2, PSMB8, TFAM, TRMT10C, MRPL44, PPIB, NCLN, NEDD8, AK3, MRPL11, ITGAV, RPS18, RPA2, ZC3HAV1, ATP6V1F, GTF2F1, EIF5, MRPL45, TSLIG3A, BUB3, PFDN4, TSLIG1, ATP6V0C, EZR, PSMG1, LGALS3BP, PALLD, NAA50, STOML2, RPL24, PPP1R12A, HBA2, RAB5B, HSPA8, MTREX, DDX47, SERPINB4, MRPL22, CYC1, SUMF2, ABCF1, SLC25A6, PSME2, MRPS9, PDHX, SNX6, ARPC1A, ANXA1, AK6, RBM15, UGDH, PRSS21, SLC25A1, ITGA5, TAMM41, HSPA9, BROX, CBFB, NECAP1, HNRNPAB, MRPL42, DEK, NAMPT, FKBP8, SYNCRIP, MRPS7, MAIP1, PRMT5, AKR1B1, COPB2, UBE2T, PGD, DECR1, PGK1, GLRX3, EXOSC2, SGF29, CYSTM1, HAX1, BTF3, MPG, COTL1, FKBP2, POTEI, KPNA4, PTBP1, CTTN, S100A9, MRPL28, EIF3K, RFC2, RPL14, ENO2, NUDT2, KIF5B, LRRC59, AHCY, HNRNPK, PCYT2, TOR1AIP1, APEH, EFHD2, SPTAN1, TAGLN2, NUP37, GLO1, YTHDF2, NSFL1C, SNRPC, RPS16, UQCR10, RAB23, CFAP20, UPF3B, PMM2, DDOST, MYL12B, SEC62, API5, ATP5F1A, NUP93, COPS7B, ATXN2L, PPP2R2A, A2M, CZIB, VPS28, KHDRBS1, H2AC20, WDR82, DNAJA3, FOLR1, WARS2, ZG16B, NDUFA9, QDPR, FIS1, NDUFA13, CRABP2, ACAA2, IMPDH2, DHX9, SLC16A3, NADK2, CDKN2A, MYG1, BCS1L, RWDD1, CYB5B, PSMB6, VPS25, NOSIP, TGM1, GDI2, HNRNPA2B1, DMBT1, HSPA1A, UBL7, PRPSAP1, RPS6, IST1, NUDCD2, SRSF6, NIPSNAP1, PURA, TCERG1, MAD2L1, PUF60, ATP5F1B, EIF2S2, KRT16, RPS6KA3, PTGES, CREB1, FEN1, DCTN2, MAT2A, ARFGAP1, VPS4A, EXOSC7, EDIL3, LAMP2, CDK2, RPE, KRT86, ACLY, HNRNPM, SCGB2A1, SRP9, EPDR1, EEF1G, ESYT1, SPCS2, PRKAG1, HSPB1, S100A14, SRSF3, PSMA6, CPA4, HNRNPH3, CLTC, MCM3, UBE2H, UGP2, EXOSC6, SLC1A5, GOT2, MTDH, MRTO4, SEC24C, CSE1L, SNRPF, UPF2, ANP32A, DNPH1, NFYC, CALML5, KRT3, RPL10, SNRPD2, KYNU, SPR, IVL, RFC5, AGPS, CBR1, ABHD14B, EIF5B, DDB1, AIMP1, TBL2, PRPS2, CCDC137, FLG2, KRT13, MPST, POLR1C, TOMM22, DHODH, NAGA, DIABLO, DPM1, YWHAQ, AIFM1, MRPS22, MRPS2, HSP90B1, PYCR2, AARS1, ARFIP1, DSG1, RAB7A, CTSB, TNFAIP8, NDUFS8, BAG2, MRRF, RECQL, SQOR, RARS1, NDRG1, RPS14, STMN1, YWHAZ, NDUFB9, RNASEH2A, CDC42, PPP3CA, RPS15A, CKAP4, NCS1, POLD2, RPLP1, AMY1B, TIMM50, EIF2S3, GADD45GIP1, ALB, FUBP1, ATXN10, DAB2, POLR1D, RPL36, A2ML1, RANBP3, HLA-B, SPRYD4, SCRN1, NQO1, CAVIN1, GSTM1, EIF4H, CS, RBMX, MT-ATP6, RAB10, SEMG2, NDUFB4, IDH3A, NME2, NUTF2, MYL9, HNRNPD, HSPA4L, MGME1, FKBP9, RMDN3, CSTA, HSD17B12, TYMP, C11orf68, ZC3H15, SARS1, CAPZA2, RPL26, EIF6, MEF2C, RAB22A, STX5, RPL22, ME1, DPCD, BET1, PAFAH1B2, PSMA5, GLUD1, ECH1, MRPS18A, RPL11, EIF5A, PPP5C, CCT5, CPSF6, MRPL37, ERGIC3, PSAT1, NT5DC1, ORC2, APOO, ARF6, FKBP1A, PDCD5, EIF1, FGF2, ADSS2, RPS10, CRTAP, EMC7, DUSP3, MAP1LC3B2, MYL6, PACSIN2, NME3, CTNNA1, S100A11, MSN, PPME1, NDUFS5, UAP1, DNAJB1, COQ9, PSMB4, NDUFV2, RTL8C, RDX, MAGT1, GSTK1, EMG1, SEMG1, SSU72, IER3IP1, ATP5PD, SERPINB12, HIBCH, ATP5MG, EIF3I, MTPN, UBLCP1, UBE2M, TIMM21, HIBADH, DCAF7, WDR1, ITPA, CA6, PLS3, EIF3CL, DYNC1I2, TXNL1, CAPN2, SBSN, H1-10, CYB5A, GSR, EEF2, ITGA3, PNPT1, SIGMAR1, SCARB2, CHP1, GARS1, ALDH2, UQCRFS1, SF3A1, DNAJB4, GGH, PGP, HNRNPA1L3, HSPB8, TMED4, NDUFA10, KRT2, CIAPIN1, PSMD9, PDLIM2, SEC23A, IQGAP1, PSMD1, ARL3, GART, CHLSN, ANXA11, GMPPB, CLIC3, PIP, TSPO, ATP5PB, RBMS1, ETHE1, VPS26A, RAB31, DDX19A, YIF1B, HSD17B10, CPSF3, PGM1, DPYSL2, AP2A1, GAR1, HNRNPH2, EIF4E, CAPZA1, DFFA, EEF1A1, UBFD1, EIF3E, MIF, ACAD9, UFD1, KPNA3, HYPK, TLN1, SLC25A11, RPL13A, EIF3J, MRPS27, DYNLL1, ELAC2, HMGB3, TAGLN3, SNRPA, DTYMK, CD59, SPCS3, HARS1, LCN2, ACTR3, NQO2, HP1BP3, ST13, CHMP2A, SNRNP200, PSMA4, MAP2K1, ETF1, TOMM40, GALNT1, RAD50, RAB35, RPL19, ACAT1, UBE2K, SERPINB1, APMAP, MRPL47, SPIN1, GLIPR2, PIGK, NLN, GORASP2, AHSA1, RTN4, ANP32B, ATIC, MEMO1, GLOD4, RUVBL1, PGAM5, RPL32, PSMA7, GTF2F2, BCCIP, RAE1, TUBB6, PPP1CC, PARP1, KRT18, TRIP13, UBE2I, SPATS2L, MRPS10, IMPDH1, TPT1, NAA10, DDX42, NDUFB3, EHD1, FXR1, AP3B1, SKIC8, MBD2, EIF4B, TRIM28, LMAN2L, LRPPRC, PURB, CACYBP, ALDOC, PSPH, CAND1, MSH5, DHRS7, METAP1, H1-5, ADH5, RAB18, UQCRB, UBQLN1, GM2A, ERP29, PPP2CB, PSMB1, SGTA, CNN2, ZNF207, ATP5MF, LYPLA1, RCC1, CDSN, NDUFB8, RTCB, EPHX1, FKBP4, TOMM20, MCFD2, PITHD1, RAB14, RPL9, NDUFB7, ATP1B1, LGALS1, HEXB, PAK2, BAG1, POF1B, PRPS1, STXBP1, RMDN1, TAF15, IDH3B, RPN2, SURF1, EFTUD2, ETFB, RPL21, KTN1, LPP, PSMC5, VCP, ATP6V1G1, RBM39, EMC1, PGLS, ISG15, MRPL1, ACTN4, HSPA13, NDUFS2, KCTD12, MCTS1, FBRSL1, RHOB, KPLCE, NGDN, DYNC1LI2, LSM4, UBE2S, DRAP1, AK4, PSME1, PLGRKT, SGSH, SERPINE2, SLC35A4, NIPSNAP2, UMPS, NUP50, PABPC1, SUCLG2, BLVRA, CPNE1, CCDC124, TSNAX, RHEB, SLC25A3, CCT8, RANBP1, PDHA1, PNP, MTX1, PPIL3, CARS1, SFN, GATAD2A, CELF1, ATP6V1E1, DYNC1LI1, ACTC1, ATAD3B, CLPP, PAWR, PTGR1, MRPL50, ANXA8L1, CTSC, SNRPA1, SEPHS1, SEC22B, S100A10, PXN, FH, PDCD6IP, NHP2, TUFM, LSM3, TPM1, RACK1, NDUFC2, SRPRB, SEPTIN11, PFKP, GPN1, HSPA14, SERPINB5, ACTR1A, TIMP1, CST2, EMD, CHMP1B, CYB5R1, MGST2, CCDC127, KRT17, DPH5, COX7C, NAE1, EXOSC10, GFM1, RPS7, APOL2, AK1, TPD52L2, ISOC1, TUBB, ACYP1, SNX5, ATP6V1B2, NUP62, MRPL19, CPSF7, ARFIP2, PSMG4, AHNAK, ENO3, DNPEP, TUBAL3, ABHD10, SWAP70, ATP5MK, RSL1D1, CPPED1, HARS2, LETM1, LARP1, CASP14, VDAC1, CD44, OLA1, SEPTIN10, ZNF622, OGDH, PRPF19, TGM3, SNF8, HADHA, PTPN1, PKP1, ELOB, PABPC4, GET4, MRPL10, RAB2A, MCM6, ACOX1, AIMP2, UBE2V1, YWHAG, LUC7L2, PCMT1, ARL2, RPS27L, PSPC1, SRSF1, RPS28, NDUFA6, THBS1, NDUFS4, SEC61G, ACAT2, SFXN1, MRPL55, ARF3, PSMD13, ARPIN, NDUFB11, TMEM109, CTNNBL1, NACA, WASHC1, TPI1, SSBP1, HEBP1, COPS5, TGM2, MRPS30, LAMP1, ATP6AP1, NMT1, PRCC, GRPEL1, ENAH, EEF1B2, PCNA, PPP4R2, WARS1, ARPC5L, CALM1, SUB1, MAPK1, EXOSC4, TRNT1, HADHB, PPP1R7, UQCRC2, MRPL14, RPL4, TMEM97, H3-7, PSMD6, CNDP2, SOD2, FARSA, RBM3, CRKL, ABHD11, SLC25A10, ARG1, OCIAD1, GLA, PA2G4, LZTFL1, PALM2AKAP2, DPM3, MCM4, SCPEP1, ACADVL, DNM2, TMEM43, HPRT1, OTUB1, MOGS, S100A4, PON2, GNA13, SMU1, RPS12, PGRMC2, SMR3B, VANGL1, PSMC6, IDH2, H2AX, RPL8, LYZ, CST4, RPA3, TMEM33, RPS13, SPAG7, PHB2, ATP6V0D1, EMC2, PAIP2, CYCS, HNRNPH1, PSMA2, UQCC5, SF3A2, GCLM, COMMD9, RPS19, GSN, PLBD2, MTHFS, GGCT, HIGD1A, CHTOP, SYAP1, COPS7A, SNRPD1, RAB1B, GANAB, MVP, GPI, GALNT2, SNX12, CTNNB1, UCHL3, SSB, OTULIN, HINT1, BPNT1, HNRNPA3, FUNDC2, CNN3, MRPL48, NELFE, ACOT2, SRP19, RPL27A, MTAP, MT-CO2, BUB1B, ATP5F1C, PPM1G, RSU1, PSMB7, GAPVD1, PDXK, B2M, COX20, RPL38, MRPL15, PARK7, EIF2B2, GOLPH3, NUCLEOLIN, TRAP1, VARS1, SEC31A, TMA7B, CCZ1B, GFUS, PHPT1, MYOF, NFIC, HAT1, RDH11, NUP98, PACSIN3, ENG, ITGA6, ATP1B3, SQSTM1, GRB2, PAXX, KRT19, GSDMA, SORD, BAX, EIF3D, PRDX1, NUP54, FAM50A, SEPTIN2, PGM2, SSRP1, TMX3, PSMB2, TARS1, PSMG2, PSMD7, C8orf33, FHL3, CBX1, ANXA2, CCAR2, EIF1AY, DNAJC8, SH3BGRL3, XPO1, RPS15, ACTR2, PDIA4, RABIF, H1-4, BASP1, NCEH1, HNRNPR, RPS2, USP14, ACO1, NTPCR, PSMD14, PRDX4, ILF2, SFPQ, MOCS2, NANS, PFDN5, TUBA1B, EEF1E1, LOC102724023, PLIN3, GPD2, NDUFS1, CLNS1A, UBE2V2, CTSH, TFG, SET, POR, PPP1CA, SEC61B, HNRNPA1, FARSB, MRPL18, SARNP, RPN1, FTH1, CHCHD3, TES, PBDC1, CANX, GIPC1, PPT1, NRAS, HBB, DNAJA1, EMC3, SRSF5, NUDCD3, SF3B6, LGALS3, H2BC12, RAB8A, YWHAE, EIF3F, HNRNPL, POLDIP3, ERGIC1, HMOX1, PPP1R8, GNPNAT1, WDR70, ALOX12B, CCDC25, PC, NUDT5, CLIC1, ANP32E, CDC73, ANXA7, PPIA, HSPH1, KRT23, VTA1, KBTBD3, WBP2, TBL1XR1, MRPL43, PBK, SEC13, GPX1, SSR3, OXCT1, RPS24, SH3GL1, DCPS, SF3B2, UBA3, TF, HIGD2A, PSMD3, SUCLG1, RPL29, COX5A, EIF3H, ADSL, LDHA, CKM, SCO2, MCAM, TMPO, RPL27, CRYZ, LYRM4, COPS6, ERI3, ITIH2, TSG101, PFAS, PPIE, RPP14, RPS20, CLU, CBX5, ARPC1B, MAP4, PTP4A1, KRT14, NDUFS3, SRSF2, CTSA, KRT9, WDR77, TRMT61A, TAX1BP3, RPA1, MOB1B, RAC1, CTBP1, CHMP2B, GLRX5, ALDH3A2, NUP210, PYGL, CTPS1, MRPS28, SNX3, MRPL4, PRDX6, CSNK2B, ILF3, STUB1, PSMC3, ARFGAP2, RCN2, HEXA, SPCS1, PPA1, SNRNP70, POLDIP2, GBE1, RPS23, MGST3, TAGLN, SNRPD3, CDKN2C, SAR1A, ATP5PO, MRPL20, ACTL6A, PAIP1, ACOT7, PSME3IP1, MRPL41, EBNA1BP2, PDCD10, SLC25A24, VPS45, UBQLN2, GLUL, CNP, SETD7, COMMD7, SRI, PPP2R1A, UROD, NPM3, RPS3, HSPD1, CYRIB, ATP6V1D, ARCN1, ABCE1, TWF1, SDHA, SUN2, DDAH1, CCDC43, TUBG1, GLS, IVD, DNAJC9, RPLP0, RANGAP1, GPNMB, TXNDC5, NSDHL, NDUFAF3, ARL8B, ARSB, CSNK2A1, AIDA, RPS4X, ERH, DNAJA2, RRM2, SRP72, UQCRC1, COLGALT1, DNAJB6, MAP1B, TKT, CUL4B, UCHL5, SHMT1, CLINT1, PSMD8, PLP2, GRSF1, PFDN1, TCEA1, HSPE1, EPRS1, ALDH7A1, SNX1, YARS2, EDF1, SMS, PMVK, MRPL21, PFDN2, ADPRS, ENOPH1, RPL37A, IL36G, LMAN1, NEU2, YBX1, TAPBP, ALYREF, P3H1, CALU, KRT77, DDX3X, PDLIM5, PAFAH1B1, GNA11, LMNB1, AP3S1, AKR1C3, FABP5, BMAL2, LLPH, SH3BGRL, PDCL3, UBXN1, AGK, NUDT1, NUCB1, PRKACA, CRIP2, ARMCX3, OAT, EIF4A3, HSP90AA1, TUBB2A, TCOF1, BLVRB, PFN2, MRPL24, CBX3, RAB5A, QNG1, MYDGF, HDAC2, ATP5ME, CAPZB, ADAM9, DLAT, RPS8, PPCS, NDUFS7, STIP1, RPL30, RAB32, CLTA, SBDS, HMGA1, DNAJB11, SNW1, RAB11B, SLC25A13, RFK, LAMTOR1, PRKDC, SAR1B, RBM4, TXNRD1, IL18, THEM6, RPL23A, PPIH, RPL7, DHRS4, PROCR, DHFR, PRKAR1A, EXOSC5, MLEC, ASPRV1, PPID, DSP, ACY1, UQCRQ, PRDX2, P4HB, RRAS, RALY, LGALS7, KRT10, STK26, GRHPR, SRM, DERA, LAMTOR4, TXN, TXNL4A, VIM, HYOU1, TMED5, SAMM50, AP1S1, VBP1, S100A6, GTF2I, YKT6, RNH1, PRKAR2A, MRPS23, PTMA, CDC123, SAE1, RO60, RPS11, COMT, NUCKS1, PAICS, S100A8, PYCR1, METTL1, SLC25A5, LSM12, GET3, JUP, GMDS, VPS26B, FBXO22, PSME3, ARHGAP1, RAP2C, BZW1, RPRD1B, KRT7, JCHAIN, COX6C, ADRM1, SEPTIN7, CDH2, PSMD4, PITRM1, ATP2A2, APOD, COPS4, CHMP4B, FUS, BANF1, NAPA, PIR, VDAC3, GNG12, KRT80, GBA1, GCDH, MRPS14, PRCP, ITGA11, CAPN1, NUMA1, MAP7, ATP6V1A, IDI1, NUDT21, ESD, FUBP3, SERBP1, H2AZ1, TMOD3, DDX1, C3, P4HA1, SMNDC1, NCBP1, COPS8, COASY, IMPA2, SUCLA2, SERPINC1, NASP, MTHFD1, EMC4, LMNB2, YME1L1, RPL35, VAPA, LRRC40, RPS26, USP5, PDCD4, PTPN11, SYNGR2, NAP1L4, DDX17, MORF4L1, HDGF, LAMTOR2, DLD, CCT6A, PTRHD1, UBE2N, RABGGTB, CCT4, ANXA3, LASP1, ARPC5, ZNRD2, ERLIN2, SERPINB3, KARS1, NUBP1, MTHFD2, MRPL53, TPRKB, SYNJ2BP, CTSZ, ALDOA, XRCC4, MRPS17, NSUN2, CSNK2A2, TPM3, FDPS, CMPK1, COPE, LAP3, VPS29, C19orf53, LMNA, CNPY2, NAXE, XRCC6, ACTA1, EWSR1, CDK1, MSI2, NAGK, SELENBP1, HNRNPF, SNX2, RAB9A, TARDBP, PYM1, LIMCH1, PEBP1, PSMB5, NT5C, OTUD6B, CTSD, KRT72, RPS17, TP53RK, ARPC3, TOR1B, ALCAM, RCC2, ALDH1B1, GOT1, EIF3B, GNPDA1, CD46, ARF4, PLOD2, MRPL39, SEPTIN9, RPL34, DLST, PDIA6, NDUFA12, RTN3, VAT1, TOMM34, CLIC4, DCD, HM13, KRT5, ITGB1, NFYB, GNB2, LMO7, RPL5, GRWD1, REEP5, AKR1C2, PTGES3, FAF2, SHMT2, DENR, PPP3R1, TPM4, HNRNPA0, LEMD2, KRT24, NUDC, SF3B4, TXN2, NAP1L1, PKM, CALML3, KRT6A, SCP2, ALDH9A1, CUL4A, MRPL49, PICALM, SDHB, CSTF2, SCGB1D2, U2AF1, CSRP1, NDUFB10, FKBP11, HSD17B4, RAB5C, TRMT112, TUBB4B, HDLBP, PGK2, EIF3L, DBT, UBE2E1, FKBP3, TSN, PFN1, UBAP2L, TMED9, YEATS4, CCT7, RBM12, MCM7, MTCH2, COPS3, THOP1, DBI, MRE11, RPS21, SCO1, FKBP10, NAA20, HADH, CIRBP, ATP6AP2, CCDC134, APEX1, NPLOC4, AARSD1, NXF1, DCXR, UFC1, RPL10A, DDX6, PCYT1A, ALDH18A1, BSG, G3BP1, WBP11, SEPTIN6, AP2S1, ENO1, CDC37, BCAP31, LARP7, IDH1, DDX5, CDK4, B4GALT1, TMED1, NNMT, RPL28, AIP, VDAC2
Column: ja4c12928_si_006.xlsx-A_vs_A4-Gene

Genes (184): ALDOA, DYNC1H1, PRPF40A, DPF2, FARSA, H2AC20, UQCRC2, FKBP3, TUFM, GAPDH, VDAC2, CFL1, RPS4Y1, PSMD14, HSPA1A, ADISSP, KPNA2, DARS2, H2AX, OXCT1, WDR33, HSP90B1, ACTB, S100A11, HADH, RPL4, HNRNPR, COPB1, ILF3, NDUFS1, HNRNPA1L3, RPS14, EEF2, KARS1, SAFB2, CCT6A, H3C15, H3-3A, NUMA1, HSP90AB1, PRKD2, NCAPG2, PRKDC, PHLPP1, YWHAZ, RPS5, PHB1, APMAP, PARP1, CAND1, OXSR1, SF3A3, DIS3, POTEI, DDX3X, ECH1, SPTAN1, PPIA, CSE1L, PDIA3, S100A10, ACTR3, ALDH18A1, CAD, ICA1L, IGFBP5, RPL27A, ACTN4, TOMM40, H2AZ1, IARS1, HSPH1, NUCLEOLIN, DBN1, ATP5F1B, MCM6, G3BP1, MAGOH, PLEC, HDAC1, FLNB, HNRNPA2B1, B2M, TKT, HNRNPA3, H2BC12, RPL6, ANP32B, MAP4, EIF4A1, RNF20, MMAB, PA2G4, SNRPD1, DCAF7, RAC2, HSP90AA1, S100A6, XRCC5, NPM1, HNRNPK, OAT, DARS1, CCT2, STX16, LCP1, PSME1, H4C1, USP7, SYNCRIP, HSPA5, QARS1, H3C1, HMGB2, PARK7, ENO1, SERBP1, ALYREF, FASN, TUBB, PSME2, COPG1, ENAH, NASP, NIBAN1, HYOU1, CSNK2A1, HNRNPL, EPS8L1, PKM, G3BP2, LETM1, SNX4, VIM, EIF5A, URM1, PTBP1, INHBA, ALB, SEH1L, RPL26, RPL10A, PLOD3, BAZ1B, SLC25A3, GCA, ACLY, CORO1A, RCN1, YWHAE, DLD, CNOT1, LDHB, ACTN1, MYH9, SNRNP200, ANP32A, ZNF326, P4HB, RSU1, PFN1, TPI1, SF3B1, LSM3, HNRNPH1, CKB, HSPD1, DNAJC19, HNRNPA0, CBX1, ACTR2, TUBA1B, TRIM27, HSPA8, HMGB1, SND1, BCLAF1, H2BC11, PTBP3, VAT1, RPL9, CALM1, EEF1A1, CALU
Column: ja4c12928_si_007.xlsx-Inhibition_results-Inhibition_with_aprotinin

Genes (106): GAPDH, GPI, DLD, H2AC20, HSP90AB1, ACTB, SH3BGRL3, KRT2, ILF3, HNRNPA2B1, HNRNPA3, ACLY, HNRNPK, MYH9, EIF4A1, HNRNPH1, NPM1, S100A10, PKM, SLC25A3, NIBAN1, H4C1, EIF5A, DDX3X, YWHAZ, PRKD2, RPS10, SF3A3, SND1, RAC2, USP9X, ANP32A, HNRNPM, OXSR1, H2AZ1, PHB1, HSP90B1, LSM3, TUBB, DARS1, ATP5F1B, CSE1L, ALB, LCP1, RPS14, ACTR2, ARHGEF1, H2AX, EEF1A1, YWHAE, DDX39A, HSPD1, CKB, ACTR3, UBB, LDHA, NUCLEOLIN, KRT7, H3C1, CORO1A, HYOU1, KRT1, B2M, ACAT2, DYNC1H1, CAP1, KPNA2, RPS5, PARK7, MCM6, HSPA1A, HSPA5, S100A11, HMGB1, PTBP1, TKT, PARP1, PSMD14, UQCRC2, PA2G4, PPIA, HSP90AA1, DNAJB11, EEF1G, HNRNPA1L3, BCLAF1, XRCC6, RPL6, HSPA8, EEF2, H3C15, VIM, RSU1, S100A6, CCT6A, HNRNPL, ALYREF, PSME2, OXCT1, H2BC12, H3-3A, ANP32B, MMAB, RPL10A, PRDX3, PSME1
Column: ja4c12928_si_007.xlsx-Inhibition_results-Unnamed_4

Paper: PMC11848821 (part 3 of 3)
